Source: Rummagene, which extracts columns of genes from supplementary tables. Genes are given as human symbols even where the study used another organism, and not in the table's order.

Genes (6): GPX1, GAPDH, SOD2, CAT, GSR, SOD1
Column: REP-24-0388.nxml-Table_1-Canine_genes

Paper: PMC11915559
